Paper: PMC8626595
Gene lists read by software from the paper's tables and supplementary files (Rummagene). Names were converted to human gene symbols, whatever the organism studied; row order is not kept.

Column: CAC2-41-1152-s008.xlsx-TableS5-Unnamed_6
Caption: carrying the WT and mutant GNG7 promoters. The sequences of ov‐circGNG7, ov‐HSP27, si‐circGNG7, si‐HSP27, HSP27‐**S1**  Tables S1–S11  Click here for additional data file
Genes (20): ANKIB1, ANP32B, DAGLB, DHRS3, FBXW7, FKBP8, GBP6, GNG7, GRAMD2B, HLA-G, KLHL2, LPAR3, MYH9, MYO9A, NBPF1, OPTN, PTK2, RNF13, SKIL, VPS13D

Column: CAC2-41-1152-s008.xlsx-TableS10-Unnamed_1
Caption: carrying the WT and mutant GNG7 promoters. The sequences of ov‐circGNG7, ov‐HSP27, si‐circGNG7, si‐HSP27, HSP27‐**S1**  Tables S1–S11  Click here for additional data file
Genes (32): ATF2, CREB1, E2F1, ESR1, IRF1, JUN, LEF1, MYB, NF1, NFATC2, NFKB1, NFYA, NR2F1, NR2F2, PLAU, POU2F2, RARA, RARB, RFX1, RXRA, SMAD3, SMAD4, SP1, SPI1, TBP, TEAD2, TFAP2A, THRB, TP53, USF1, WT1, ZEB1
